Paper: PMC4020495
Gene lists read by software from the paper's tables and supplementary files (Rummagene). Names were converted to human gene symbols, whatever the organism studied; row order is not kept.

Column: mmr-09-05-1515.pdf-0-SGCG
Genes (9): SGCA, POMT1, TRIM32, ANO5, TTN, TCAP, SGCD, FKRP, SGCB

Column: mmr-09-05-1515.pdf-1-Form
Genes (5): MYOT, TNPO3, LMNA, CAV3, HNRNPDL

Column: mmr-09-05-1515.pdf-4-LGMD1A
Genes (19): SGCB, POMGNT1, PLEC, ANO5, POMT1, DYSF, FKTN, SGCA, FKRP, TRIM32, HNRNPDL, LMNA, TTN, SGCG, CAPN3, TCAP, TNPO3, POMT2, CAV3

Column: mmr-09-05-1515.pdf-5-LGMD1A
Genes (7): CAPN3, SGCA, SGCB, DYSF, LMNA, CAV3, SGCG

Column: mmr-09-05-1515.pdf-12-Unnamed_0
Genes (6): SGCG, TCAP, SGCB, FKRP, SGCA, TRIM32

Column: mmr-09-05-1515.pdf-12-Unnamed_1
Genes (7): SGCD, SGCG, SGCB, FKRP, SGCA, TRIM32, TCAP

Column: mmr-09-05-1515.pdf-14-MYOT
Genes (6): DNAJB6, CAPN3, DES, LMNA, DYSF, CAV3
